Gene lists read by software from the paper's tables and supplementary files (Rummagene). Names were converted to human gene symbols, whatever the organism studied; row order is not kept.

Genes (11): GPX5, RPSA, GON4L, PCDHGA4, EPHA6, ASH1L, PCDHGB3, PCDHGA7, PXN, DAP3, MSI1
Column: 1471-2164-11-179-S5.XLSX-Sheet1-Genes
Caption: The different characteristics (length, repeat sequences and genes) are listed in the Additional file **5**  Additional file 5Characteristics BES. Characteristics of the 68 BES: BES length, orthologous sequences and genes, and repeats present in the BES  Click here for file

Paper: PMC2850357
